Paper: PMC13705790
Gene lists read by software from the paper's tables and supplementary files (Rummagene). Names were converted to human gene symbols, whatever the organism studied; row order is not kept.

Column: v1.xml-Table_1-Group
Genes (5): C2 C3 C4A DIO2 TBXT
